Paper: PMC7659530
Source: Rummagene, which extracts columns of genes from supplementary tables. Genes are given as human symbols even where the study used another organism, and not in the table's order.

Column: main.nxml--Gene
Caption: PD1L1ACTBPDX1NKX6-1NEUROD1INSNKX2-2MAFBOCT4SOX17FOXA2PDCD1
Genes (11): ACTB PDX1 FOXA2 SOX17 PDCD1 POU5F1 NKX2-2 INS NKX6-1 NEUROD1 MAFB
